Source: Rummagene, which extracts columns of genes from supplementary tables. Genes are given as human symbols even where the study used another organism, and not in the table's order.

Genes (9): TRPA1, TRPC1, TRPM2, TRPV1, TRPV2, TRPV3, TRPV4, TRPV5, TRPV6
Column: ijms-26-09390.nxml-Table_1-TRP_Channel

Genes (8): TRPA1, TRPC6, TRPM2, TRPM3, TRPM8, TRPV1, TRPV2, TRPV4
Column: ijms-26-09390.nxml-Table_2-TRP_Channel

Paper: PMC12524589
